Gene lists read by software from the paper's tables and supplementary files (Rummagene). Names were converted to human gene symbols, whatever the organism studied; row order is not kept.

Genes (1704): AAMDC, AASDH, ABCA10, ABCA13, ABCC1, ABCC4, ABCC6, ABCG2, ABHD11, ABHD17C, ABHD2, ABHD3, ABLIM3, ABT1, ABTB3, ACAA1, ACAP2, ACBD6, ACKR2, ACP6, ACSBG1, ACSL3, ACSM1, ACSM2A, ACSM2B, ACTBL2, ACTG2, ACTL6A, ACTL7B, ACTN1, ACTR3C, ACVR2A, ADAM17, ADAM28, ADAM32, ADAMTS8, ADAMTSL1, ADAMTSL3, ADARB2, ADGRG6, ADGRL2, ADGRL4, ADH6, ADIG, ADPRM, ADRA2A, AGBL1, AHNAK, AHR, AIPL1, AJAP1, AK4, AK5, AKAP1, AKAP13, ALDH1A3, ALDH3A2, ALG10, ALG6, ALPK3, ALX4, AMACR, AMOTL1, AMPD2, ANGPT1, ANGPTL2, ANGPTL4, ANKFY1, ANKH, ANKRA2, ANKRD17, ANKS1B, ANO2, ANO3, ANO4, ANOS1, ANPEP, ANTXR2, ANXA1, ANXA4, ANXA5, AP1AR, APBA1, APBB2, APCS, APOA4, APP, ARB2A, ARG1, ARHGAP20, ARHGAP24, ARHGAP5, ARHGAP6, ARHGEF26, ARHGEF28, ARHGEF3, ARHGEF37, ARID5B, ARL4A, ARL4C, ARL6IP6, ARMC3, ARSG, ASAH1, ASB13, ASB9, ASCC3, ASIP, ASXL2, ASXL3, ATAD2, ATAD2B, ATF1, ATG10, ATG7, ATL1, ATP11B, ATP1A1, ATP1A2, ATP1A4, ATP2C1, ATP2C2, ATP5MC1, ATP6V1C1, ATP6V1G1, ATP8A1, ATP8A2, ATP9B, ATPSCKMT, ATRNL1, ATRX, ATXN7L1, AUH, AUTS2, B3GALNT1, BANK1, BARX2, BAZ1A, BBS9, BCAP29, BCHE, BCL10, BCL2, BCL2L10, BCLAF1, BDH1, BDNF, BEND3, BEND4, BHLHA15, BHLHE40, BIN1, BIRC2, BIRC3, BLOC1S4, BLTP1, BLVRB, BMP6, BMPER, BNIP5, BRF2, BRINP1, BRMS1L, BTAF1, BTBD3, BTC, C10orf90, C17orf67, C18orf54, C1GALT1C1, C1QL3, C1QTNF3, C1orf21, C1orf87, C2orf76, C4orf51, C6orf52, C6orf58, C8B, C8orf88, C9orf85, CA5B, CAAP1, CABLES1, CACHD1, CACNA1C, CACNG4, CADPS, CALCRL, CALHM6, CALM2, CAMK1G, CAMTA1, CAP1, CAPN14, CAPZA1, CARMIL1, CARTPT, CASP12, CAVIN2, CBFA2T2, CBFA2T3, CBLN2, CBLN4, CCDC136, CCDC17, CCDC179, CCDC192, CCDC196, CCDC59, CCDC90B, CCDC91, CCDC93, CCK, CCN5, CCNA2, CCNB3, CCNF, CCNH, CCR2, CCSER1, CCSER2, CD180, CD1D, CD27, CD34, CD44, CD55, CD82, CD93, CDC14C, CDC42BPA, CDC42EP4, CDC50B, CDCA2, CDCA7, CDCA7L, CDH13, CDH18, CDH2, CDH8, CDH9, CDK14, CDK18, CDK2AP2, CDK6, CDKN2AIP, CDKN2B, CDYL2, CEBPD, CEMIP2, CENPN, CEP350, CEP43, CERS2, CERS3, CES2, CFAP20DC, CFAP251, CFAP300, CFAP36, CFAP418, CFAP47, CFAP58, CFTR, CHAC1, CHCHD5, CHCT1, CHD9, CHGA, CHRDL1, CHRM3, CHRM5, CHRNA7, CHST9, CIAO3, CIMIP1, CIT, CITED1, CLASP2, CLCA4, CLDN1, CLDN14, CLK3, CLMP, CLOCK, CLPSL1, CLPSL2, CLSTN2, CLXN, CMAS, CNIH3, CNNM1, CNTN3, CNTN4, CNTNAP2, CNTNAP4, CNTNAP5, CNTRL, COBL, COBLL1, COL10A1, COL14A1, COL21A1, COL24A1, COL26A1, COLEC12, COMMD7, COP1, CORO2A, CORO2B, CORO6, COX10, CPAMD8, CPEB2, CPEB3, CPM, CPQ, CPSF7, CRAMP1, CRB2, CRCP, CREB3L1, CREB5, CREBBP, CREG1, CRHBP, CRISP2, CRISPLD2, CRTC1, CRTC3, CRYBG3, CSMD2, CST7, CTAGE1, CTBP2, CTNNB1, CTNNBIP1, CTTN, CTTNBP2, CUL4B, CUX1, CUX2, CUZD1, CWC22, CXCL1, CYB561D1, CYB5R4, CYP26C1, CYP2J2, CYP7B1, CYRIA, CYTH3, CYYR1, DAAM1, DAB1, DAB2IP, DAOA, DCAF1, DCC, DCLK1, DCLK2, DCP2, DCUN1D5, DDAH1, DDX18, DEFA5, DENND1A, DEPDC1, DEPTOR, DESI2, DGKB, DHCR24, DHODH, DIO2, DIPK2A, DISC1, DISP1, DLD, DLG2, DLX1, DLX5, DNAAF2, DNAH5, DNAH6, DNAH9, DNER, DNM1L, DNMBP, DOCK11, DOCK2, DOCK8, DOK4, DPF1, DPP10, DPP4, DPP6, DPPA2, DPYSL5, DRAM2, DRC3, DSC1, DSC3, DTNA, DTNBP1, DUOX1, DUS1L, DUSP4, DUSP5, DYM, DYNLL2, DYNLRB2, DYNLT5, DYSF, DZIP1, EAPP, EBF2, ECRG4, EDA2R, EDAR, EDN3, EED, EFCAB12, EFEMP1, EFNA1, EFNA5, EFR3A, EGFR, EIF3J, ELAC2, ELAPOR2, ELAVL2, ELF2, ELL2, ELMO1, ELOC, ELOVL5, ELP3, EMB, EMC2, EMCN, EML1, EMP2, ENOX2, ENTPD3, ENTREP1, EPAS1, EPB41L1, EPB41L2, EPB41L4B, EPHA4, EPHA6, EPHA7, EPHB1, EPHB6, EPS15, EPS15L1, ERC1, ERO1B, ERRFI1, ESRRG, ETAA1, ETF1, ETNK2, ETV1, ETV3, EVI5, EVL, EXOC3L2, EXOSC3, EXT1, EXTL2, EYA1, F13A1, F13B, FAAH2, FADS1, FAF1, FAM107B, FAM110C, FAM135B, FAM162A, FAM241A, FAM3C, FAM47B, FAM50B, FAM76B, FAM9C, FAP, FASN, FBH1, FBN1, FBN2, FBXO15, FBXO31, FBXO33, FBXW11, FBXW2, FCER1A, FCHO2, FCRLB, FECH, FEM1B, FEM1C, FEZF2, FGD2, FGD4, FGF12, FGGY, FHDC1, FHIT, FHOD3, FIGN, FILIP1L, FKBP1B, FKBP5, FKBP6, FLNB, FLRT2, FLRT3, FLT1, FLVCR2, FMO5, FNBP1L, FNIP2, FOXJ1, FOXJ2, FOXJ3, FOXO3, FOXP1, FRAS1, FRMD3, FRMD4A, FRMD5, FRMPD4, FRRS1, FRYL, FRZB, FSBP, FSHR, FTCDNL1, FTMT, FUNDC1, FYB1, FYCO1, FYRD1, FZD1, FZD5, G2E3, G3BP2, GABRA5, GADD45B, GADD45G, GAL, GALNT16, GALNT18, GALNT5, GAPDHS, GARIN6, GARRE1, GAS1, GATA3, GATB, GATM, GBE1, GBX2, GCLM, GCM1, GCNT2, GCOM1, GCSAML, GDNF, GFRA1, GGPS1, GHR, GHRHR, GID4, GIMAP5, GINS3, GK5, GLB1L2, GLCCI1, GLI2, GLIS1, GLIS3, GLRX, GLRX2, GMDS, GMNC, GNA12, GNAI1, GNAL, GNAQ, GNLY, GNPDA2, GOLGA4, GOLGA6L2, GOLGA7B, GOLGA8K, GOLIM4, GOLPH3, GOSR2, GOT1, GP6, GPAM, GPAT3, GPC5, GPC6, GPD1L, GPD2, GPI, GPM6B, GPR12, GPR141, GPR149, GPR151, GPR153, GPR176, GPR45, GPR52, GPR65, GPRC5B, GPRIN3, GPT2, GRAMD1B, GRB10, GREB1L, GREM2, GRHL2, GRHL3, GRIA1, GRIA3, GRIA4, GRIK2, GRIP1, GRPR, GRXCR1, GSG1, GSK3B, GSPT1, GSTT2B, GTF2E2, GTF3C6, GUCA2A, GUSB, GXYLT1, GYPC, H4C8, HACD3, HBP1, HCK, HDAC8, HDAC9, HDC, HERC3, HERC4, HERPUD2, HES2, HHEX, HHIPL2, HIF3A, HINT1, HIPK2, HIRA, HKDC1, HLF, HNRNPA1L2, HOOK3, HOPX, HOXA1, HOXC13, HPCAL1, HPCAL4, HPGDS, HRH2, HRH3, HROB, HS3ST1, HS3ST2, HS3ST3A1, HS3ST4, HS6ST1, HSD17B2, HSD17B4, HSPA9, HSPBAP1, HSPH1, HTRA3, HUNK, HYDIN, ICE2, ICOSLG, IFFO2, IFNAR1, IGF1, IGF2R, IGLL5, IGSF9B, IKZF3, IL10RB, IL20RA, IL22RA1, IL22RA2, IL37, IL6ST, IL7R, ILDR1, IMMP1L, IMPA2, IMPDH1, INO80C, INPP4B, INSM1, INSR, INSYN2A, INSYN2B, INTS10, IPCEF1, IPMK, IQCB1, IQGAP2, IQSEC1, IQUB, IRAK1BP1, IREB2, IRGC, IRGM, IRS1, IRS4, IRX1, ISG20, ISX, ITGA2, ITGA9, ITGB1BP1, ITPR2, ITPRIPL2, IZUMO3, JAK1, JARID2, JMJD1C, JMY, JPH2, JPH3, JPH4, JPT1, KALRN, KATNAL1, KCNA6, KCNAB1, KCND2, KCNE4, KCNH1, KCNH8, KCNIP4, KCNJ15, KCNK2, KCNMA1, KCNMB2, KCNN2, KCNQ3, KCTD1, KCTD16, KCTD21, KDM3A, KDM4A, KDM7A, KDR, KHDRBS2, KIAA0319, KIF24, KIF4B, KIF6, KITLG, KL, KLC2, KLF15, KLF3, KLF8, KLHDC8B, KLHL13, KLHL29, KLHL31, KLHL36, KLK4, KRT1, KRT35, KRTAP19-6, KRTAP19-8, KRTAP9-6, KYAT1, KYNU, LACTB2, LAPTM4B, LAPTM5, LCE2D, LDB3, LDLRAD3, LDLRAD4, LDLRAP1, LECT2, LEP, LIMCH1, LIMS1, LINGO2, LIPC, LIX1, LMBR1, LMO7, LNPEP, LNPK, LNX1, LOC730098, LPAR3, LPP, LRFN5, LRP12, LRP2BP, LRRC17, LRRC4C, LRRC7, LRRC75B, LRRIQ3, LRRIQ4, LRRN1, LRRN3, LRRTM1, LRRTM3, LSM11, LSM3, LTBP4, LTN1, LUZP4, LY75-CD302, LYN, LYPLAL1, MAB21L3, MACROD2, MAF, MAGEB16, MAGEB17, MAGEB18, MALRD1, MALSU1, MAML3, MAN1C1, MANBAL, MANF, MAP1LC3C, MAP2K6, MAP3K4, MAP3K6, MAP3K7CL, MAP3K9, MAP9, MAPK9, MARCHF1, MARCHF11, MARK1, MARK3, MAST4, MAT2A, MAT2B, MAX, MBD3, MBL2, MBOAT2, MBP, MC5R, MCF2L2, MCM7, MCPH1, MDH2, MED27, MEF2A, MEF2C, MEGF10, MEI4, MERTK, MET, METTL18, METTL9, MFAP4, MFHAS1, MFN1, MGAM2, MGAT5, MGST1, MICAL1, MICU3, MIER3, MIGA1, MIS18BP1, MKLN1, MKRN2, MLH1, MLLT10, MME, MOB3A, MOB3B, MOGAT2, MON2, MORN3, MOXD1, MPHOSPH9, MPV17L, MPZL1, MR1, MRFAP1, MRPL21, MRPL48, MRPS18A, MRPS22, MRPS23, MRPS33, MRRF, MSH6, MSI1, MSN, MSX2, MTFP1, MTHFD1L, MTMR3, MTMR9, MTURN, MUCL1, MXD4, MXRA5, MYB, MYBL1, MYF6, MYH13, MYO10, MYO15B, MYO1D, MYO3B, MYO5C, MYOF, MYPN, MYRIP, N4BP1, NAA20, NAGLU, NANOG, NAP1L3, NARS2, NAT1, NAT8, NAV3, NBL1, NBPF11, NCAPG2, NCAPH, NDFIP1, NDP, NDST1, NDUFAF1, NDUFS4, NDUFS5, NEB, NEBL, NEDD4, NEDD4L, NEFL, NEIL3, NELFCD, NELL1, NELL2, NEMP2, NEO1, NETO2, NFIB, NFIC, NFIX, NFKBIA, NHERF2, NIPAL3, NIPBL, NKX3-1, NLGN1, NME9, NNMT, NOBOX, NODAL, NOS1, NOS1AP, NOTCH3, NPAS2, NPAS3, NPFFR2, NPIPB13, NPNT, NPR2, NPSR1, NR0B1, NR1I2, NR2F2, NR5A2, NRCAM, NREP, NRG1, NRP2, NRSN1, NRXN3, NSD2, NSUN2, NSUN6, NT5DC3, NTAQ1, NTM, NTNG2, NTRK3, NUCB2, NUDCD3, NUDT13, NUDT5, NUFIP1, NUFIP2, NUP35, NUP58, NUP93, NVL, OAS2, OC90, OGFOD3, OLA1, OLIG3, OPCML, OPHN1, OPRK1, OR10G3, OR13C4, OR2L13, OR51A2, OR51A4, OR52I2, OR9Q2, OSBPL5, OSR1, OTOGL, OTOL1, OTOR, OTUD7B, OVCH1, OXR1, P2RY1, PAGE4, PAH, PAK1IP1, PALLD, PALM2AKAP2, PALMD, PAPPA, PAPPA2, PAPSS1, PAPSS2, PARD3, PARD6B, PARK7, PARM1, PARP1, PARP11, PARP12, PARP8, PAXX, PCCB, PCDH1, PCF11, PCNX1, PCSK1, PCYT1B, PDCD6IP, PDE10A, PDE3A, PDE4D, PDE8B, PDHA1, PDHX, PDIK1L, PDK4, PDLIM5, PDS5B, PDZRN3, PEA15, PEG10, PER1, PEX5L, PFKFB1, PGAM2, PGAM4, PGC, PGPEP1L, PHACTR3, PHB1, PHLDB2, PHYKPL, PIAS1, PIEZO2, PIGK, PIK3C3, PIK3CG, PIM1, PITPNC1, PKD2, PKHD1, PKHD1L1, PKP2, PLA2G12A, PLCB4, PLCH1, PLCH2, PLCXD3, PLD1, PLD6, PLEK, PLEKHG6, PLN, PLOD2, PLPP3, PLSCR2, PLXNA2, PLXNC1, PMAIP1, PMEPA1, PMFBP1, PMP2, PNKD, PNLIP, PNLIPRP3, POLN, POM121L12, PON3, POU2AF2, POU3F4, PPFIBP2, PPIF, PPP1CB, PPP1R12A, PPP1R1C, PPP2CB, PPP4R3A, PPP4R3C, PPP4R4, PPP6R3, PRAME, PRCP, PRDM10, PREP, PRKACB, PRKCD, PRKD1, PRMT6, PROM1, PROP1, PRORP, PROX1, PRPF19, PRPF38B, PRR15, PRR16, PSAT1, PSD3, PSEN1, PSMA6, PSMB7, PSMC1, PSMD8, PSMG4, PTGER2, PTGER4, PTGFR, PTH, PTN, PTP4A1, PTPN12, PTPN13, PTPN9, PTPRG, PTPRM, PTPRO, PTPRQ, PTTG2, PUM2, PUS7, PXDC1, PXDN, PXYLP1, PYGB, PYM1, QKI, QSOX2, QTRT2, RAB1A, RAB27A, RAB32, RAB33A, RAB3C, RAB4A, RAD51AP2, RAD54L2, RADX, RAG2, RAI14, RALGAPA2, RALYL, RANBP17, RANBP3L, RAP1A, RAP2C, RAPGEF2, RASAL2, RASD1, RASEF, RASGEF1A, RASGEF1B, RASSF6, RBFOX1, RBFOX3, RBL1, RBM33, RBM45, RBM46, RBMS3, RBPJ, RBPMS, RCE1, RCOR1, RD3, REEP5, REP15, REPIN1, RETREG1, REXO2, RFC1, RFC3, RFESD, RFFL, RFK, RFLNB, RGN, RGPD3, RGS3, RGS4, RGS7BP, RHAG, RHOB, RHOBTB2, RHOU, RIC1, RICTOR, RIMS1, RIMS2, RIN3, RIOK1, RNASE12, RND3, RNF103, RNF146, RNF150, RNF215, ROBO1, ROBO2, ROBO4, ROR1, RORA, RPA3, RPE65, RPH3AL, RPL10L, RPL22L1, RPN1, RPRD1B, RPS16, RPS29, RPS6KA3, RRAS2, RRBP1, RSPO3, RSU1, RTCB, RTN1, RTP4, RUFY2, RUMY2, RUMY4, RUNX1T1, RUVBL1, RXFP2, RYR2, RYR3, SAA4, SACS, SAMD5, SAMD8, SASH1, SAXO2, SC5D, SCAP, SCHIP1, SCNN1B, SCRN1, SCRT2, SDCCAG8, SDK1, SDK2, SEC61G, SELENOO, SELENOP, SEMA3C, SEMA6D, SEPHS1, SERBP1, SERPINA3, SERPINA4, SESN1, SESN3, SETDB2-PHF11, SGIP1, SGK1, SGPP2, SH2D4B, SH3BP4, SH3D19, SH3GL2, SH3PXD2B, SH3RF2, SH3TC2, SHLD1, SHPRH, SI, SIM2, SIPA1L3, SIRPB2, SIX6, SKI, SLA, SLC10A6, SLC15A2, SLC16A14, SLC16A9, SLC1A2, SLC20A2, SLC22A2, SLC22A23, SLC22A4, SLC24A5, SLC25A13, SLC25A20, SLC25A42, SLC25A51, SLC26A3, SLC26A9, SLC29A2, SLC2A14, SLC2A3, SLC30A7, SLC30A8, SLC31A2, SLC35B4, SLC35F3, SLC36A1, SLC36A3, SLC36A4, SLC37A2, SLC38A4, SLC39A14, SLC40A1, SLC41A1, SLC43A1, SLC45A1, SLC45A3, SLC5A12, SLC68A1, SLC6A5, SLC75A1, SLC8A1, SLC9A7, SLC9C2, SLCO4C1, SLIT2, SLITRK3, SMAD6, SMAD7, SMAP1, SMARCA1, SMARCA2, SMARCAL1, SMC6, SMCHD1, SMG5, SMIM23, SMIM24, SMIM30, SMLR1, SMOC1, SMPX, SMS, SMYD3, SNAI2, SNAP91, SNCG, SNRNP40, SNTG2, SNX25, SNX29, SNX5, SOD3, SORL1, SOX13, SOX4, SOX6, SPACA3, SPACA7, SPACA9, SPAG16, SPAG17, SPAM1, SPANXN1, SPATA13, SPATA2, SPATA31D1, SPATA6, SPATA7, SPDEF, SPECC1, SPG21, SPIN3, SPIN4, SPINK5, SPIRE1, SPMIP2, SPOCK1, SPP2, SPRED2, SPRYD7, SPTSSA, SRBD1, SRF, SRFBP1, SRPX2, SRRM3, SRSF5, SS18L2, SSPN, SSR3, SSX2IP, ST3GAL4, ST6GALNAC3, ST8SIA3, ST8SIA6, STAC3, STAG2, STAT4, STEAP4, STK31, STK39, STK4, STMN1, STMN2, STON2, STPG3, STRBP, STRN4, STX18, STXBP6, SULT2B1, SWT1, SYCP1, SYK, SYPL1, SYT1, TACC2, TACR2, TAFA2, TAFA4, TANC1, TANC2, TARS1, TAT, TAX1BP1, TAX1BP3, TBC1D14, TBC1D16, TBC1D2, TBC1D32, TBCEL, TBK1, TBX15, TBX22, TBX4, TBXT, TCF20, TCHHL1, TCTN2, TEF, TERB2, TERF2, TES, TEX13C, TEX2, TEX264, TEX47, TFAP2C, TFCP2L1, TFEB, TFEC, TFPI, TGFBR3, TGM2, THBS1, THBS4, THOC5, THSD7A, TIGD3, TIMM23, TIMM50, TIPARP, TKTL1, TLE1, TLE3, TM9SF3, TMC1, TMC3, TMC6, TMCC1, TMCC3, TMCO4, TMEM100, TMEM108, TMEM114, TMEM121B, TMEM125, TMEM164, TMEM17, TMEM178B, TMEM181, TMEM196, TMEM204, TMEM244, TMEM268, TMEM61, TMEM65, TMEM74, TMEM80, TMEM98, TMOD1, TMTC1, TMTC3, TNFAIP2, TNFAIP3, TNFAIP8, TNFRSF19, TNFSF10, TNFSF13B, TNP1, TNS3, TOP3A, TOPBP1, TOX, TOX3, TP63, TPD52, TPGS2, TPK1, TPM1, TPP2, TPT1, TRAF1, TRAF3IP2, TRAK1, TRAPPC10, TRAPPC3, TRHR, TRIB1, TRIM33, TRIM48, TRPA1, TRPC3, TRPM3, TRPM7, TRPS1, TSEN15, TSKU, TSLIG3A, TSLIG3B, TSN, TSPAN12, TSPAN3, TSPYL2, TSR2, TTC1, TTF1, TTI1, TTLL12, TTLL3, TTLL6, TTN, TTR, TUBA3E, TUBB6, TUBGCP2, TUBGCP5, TUT7, TXNDC16, TXNRD3, TYRP1, UBAC1, UBAP2, UBE2D1, UBE2E1, UBE2G1, UBE2H, UBE2NL, UBE2T, UBE3C, UBFD1, UBL3, UBN2, UBXN2B, UCK2, UCP3, UGT2B11, UGT2B28, UGT2B4, ULK2, UNC13C, URI1, USP33, USP40, USP43, USP54, USP7, UTP14C, VAPA, VLDLR, VPS13C, VPS26B, VRK2, VSTM2A, VWA3B, VXN, WARS2, WASF3, WASHC3, WDFY2, WDR41, WDR72, WDTC1, WFDC12, WIPI1, WLS, WNT2B, WNT5A, WNT7B, WSB1, WSCD1, WT1, WWC1, WWP1, XPNPEP1, XPO7, XRN2, YTHDC1, YTHDC2, YTHDF1, ZBED3, ZBTB10, ZBTB16, ZBTB20, ZBTB25, ZBTB7C, ZBTB8B, ZCCHC2, ZDHHC21, ZDHHC7, ZDHHC9, ZEB1, ZFHX3, ZFYVE26, ZMAT4, ZMIZ1, ZMIZ2, ZNF281, ZNF331, ZNF474, ZNF518B, ZNF519, ZNF521, ZNF532, ZNF536, ZNF579, ZNF587, ZNF589, ZNF608, ZNF648, ZNF652, ZNF689, ZNF697, ZNF770, ZNF827, ZNRF1, ZSCAN20, ZSWIM6, ZW10
Column: ccr-20-4968_supplementary_tables_s2_s4_s6_s7_suppts2-4-6-7.xlsx-Table_S2-Unnamed_2
Caption: Click here for additional data file

Genes (75): AK5, ALX4, APBB2, ARHGEF28, ARHGEF3, ASXL2, ATP2C2, AUTS2, BCL2, BCLAF1, BEND3, BIN1, CABLES1, CD55, CDC42EP4, CDCA7L, CHAC1, CIT, CREB5, DAB1, DAB2IP, DPF1, DPP10, DUSP5, EPB41L2, EPHA6, FHOD3, FLNB, FRMD3, GABRA5, GOLIM4, GPD2, HPCAL4, HRH2, HUNK, IGSF9B, IKZF3, KDM4A, KIAA0319, MAP2K6, MBP, MET, MGST1, MYB, MYO10, MYO15B, NEFL, NRXN3, PALM2AKAP2, PARP12, PLXNA2, RADX, RAI14, RBL1, RCOR1, RIMS1, ROBO1, SAMD5, SCRN1, SEMA3C, SH3GL2, SMAD6, SMAD7, SMC6, STRBP, STXBP6, TACC2, TANC2, TGFBR3, TMEM65, TMOD1, TNFAIP2, TRAF3IP2, TTLL3, WSCD1
Column: ccr-20-4968_supplementary_tables_s2_s4_s6_s7_suppts2-4-6-7.xlsx-Table_S2-Unnamed_3
Caption: Click here for additional data file

Genes (16): B4GALT5, CASP8AP2, CCDC88A, CEP192, CHD7, CIT, CKAP2, DEK, DNMT1, IVNS1ABP, MAPRE2, NUP160, PLP2, QSER1, TBC1D1, UCP2
Column: ccr-20-4968_supplementary_tables_s2_s4_s6_s7_suppts2-4-6-7.xlsx-Table_S6-Table_S6_NEPC-enriched_Cluster_2_gene_signature_Aggarwal_et_al_JCO_2018_Figure_3B
Caption: Click here for additional data file

Genes (45): AAK1, ABCC4, ACP3, AIDA, AMD1, APLP2, COPB2, CPNE4, CROT, CWH43, ENTPD5, FOLH1, GATA2, GMPR, GUCY1A1, IDH1, JAG1, KLK2, KLK3, MIA3, MIOS, NAALADL2, NEDD4L, NKX3-1, OPHN1, PDLIM5, PGM3, PHF12, PMEPA1, RDH11, REEP3, SERP1, SLC10A7, SLC25A37, SLC30A4, SLC39A6, SLC45A3, SPON2, STEAP1, STEAP2, TMEM184C, TMEM87A, TMPRSS2, TRIB1, YIPF6
Column: ccr-20-4968_supplementary_tables_s2_s4_s6_s7_suppts2-4-6-7.xlsx-Table_S6-Unnamed_1
Caption: Click here for additional data file

Genes (363): ABL1, ACTB, AHR, AIF1L, ANG, APOB, AR, ARID3A, ARNT, ARVCF, ASCL1, ATF1, ATF2, ATF3, ATF4, ATF6, ATOH1, BACH1, BARX2, BATF, BCL11A, BCL3, BCL6, BCLAF1, BCR, BDP1, BHLHE40, BMP2, BRCA1, BRF1, BRF2, CBX5, CCDC116, CCL20, CCNT2, CDC45, CEBPB, CEBPZ, CHD2, CIC, CLIC1, CLOCK, COMT, CREB1, CREM, CRKL, CSNK2B, CTBP2, CTCF, CUX1, DACH1, DBP, DCAF11, DDAH2, DDIT3, DGCR8, DHRS2, DLX2, DLX5, E2F1, E2F2, E2F3, E2F4, E2F6, EBF1, EEF1A1, EGR1, EGR2, EGR3, ELF1, ELF3, ELK1, ELK3, ELK4, EN1, EP300, EPAS1, ERF, ERG, ESR1, ESR2, ESRRA, ETS1, ETS2, ETV4, ETV6, EZH2, FAM78A, FANK1, FBXO31, FIBCD1, FLI1, FOS, FOSB, FOSL1, FOSL2, FOXA1, FOXA2, FOXC1, FOXC2, FOXL2, FOXM1, FOXN1, FOXO1, FOXO3, FOXO4, FOXP3, GABPA, GATA1, GATA2, GATA3, GATA4, GATA6, GFI1, GLI1, GLI2, GLI3, GMPR2, GNAZ, GNB1L, GP1BB, GTF2B, GTF2F1, H2AC11, H2AC12, H2AC4, H2AC7, H2BC11, H2BC5, H3C2, H3C4, H4C2, H4C9, HBP1, HDAC2, HES1, HESX1, HEY1, HHEX, HIF1A, HIF3A, HIRA, HLX, HMGA1, HMGN3, HNF1A, HNF1B, HNF4G, HOXA10, HOXA5, HOXA9, HOXC13, HOXC8, HOXD13, HSF1, HSPA1B, ID1, ID2, ID3, IFI16, IRF1, IRF2, IRF3, IRF4, IRF5, IRF6, IRF7, IRF8, ISL1, JUN, JUNB, JUND, KAT2A, KLF1, KLF10, KLF15, KLF2, KLF4, KLF5, KLF6, KLF9, LEF1, LHX2, MAF, MAFF, MAFK, MAPK1, MAX, MAZ, MEF2A, MEF2C, MEF2D, MEIS1, MEIS2, MITF, MLXIPL, MRPL40, MSC, MSX1, MSX2, MTF1, MXD1, MXI1, MYB, MYBL2, MYC, MYCN, NANOG, NBPF1, NCOA1, NCOA3, NFAT5, NFATC1, NFATC4, NFE2, NFIC, NFIX, NFKB1, NFYA, NFYB, NKRF, NKX2-1, NR1I3, NR2C2, NR2F1, NR2F2, NR3C1, NR3C2, NR4A1, NR4A2, NR5A2, NR6A1, NRF1, NUP214, PAWR, PAX2, PAX5, PAX6, PAX8, PBX1, PBX3, PDE4DIP, PDX1, PGR, PI4KA, PITX1, PITX2, PLEK, PMF1, POLR3A, POU1F1, POU2F1, POU2F2, POU3F2, POU5F1, POU6F1, PPARA, PPARD, PPARG, PPARGC1A, PPIL2, PRAME, PRDM1, PROX1, RAB36, RAD21, RARA, RARB, RARG, RBPJ, REL, RELA, RELB, REST, RFX1, RFX5, RORA, RUNX1, RUNX2, RUNX3, RXRA, SALL1, SATB1, SDF2L1, SETBP1, SETDB1, SIM2, SIN3A, SIRT6, SIX1, SIX5, SKI, SMAD1, SMAD2, SMAD3, SMAD4, SMAD5, SMARCA4, SMARCB1, SMC3, SNAI2, SOX13, SOX17, SOX2, SOX4, SOX9, SP1, SP100, SP2, SP3, SP4, SPI1, SREBF1, SREBF2, SRF, STAT1, STAT2, STAT3, STAT4, STAT5A, STAT5B, STAT6, SUZ12, TAF1, TAF7, TAL1, TBP, TBX2, TBX3, TBX5, TCF12, TCF3, TCF4, TCF7L1, TCF7L2, TEF, TFAM, TFAP2A, TFAP2C, TFE3, TGIF1, THAP1, THRB, TP53, TRIM28, TSC22D3, TWIST1, USF1, USF2, VDR, XBP1, XRCC4, YBX1, YY1, ZBTB17, ZBTB33, ZBTB7A, ZEB1, ZEB2, ZNF143, ZNF263, ZNF274, ZZZ3
Column: ccr-20-4968_supplementary_table_s3_suppts3.xlsx-LNCaP_MDV_vs_veh-Regulon
Caption: Click here for additional data file

Genes (363): ABL1, ACTB, AHR, AIF1L, ANG, APOB, AR, ARID3A, ARNT, ARVCF, ASCL1, ATF1, ATF2, ATF3, ATF4, ATF6, ATOH1, BACH1, BARX2, BATF, BCL11A, BCL3, BCL6, BCLAF1, BCR, BDP1, BHLHE40, BMP2, BRCA1, BRF1, BRF2, CBX5, CCDC116, CCL20, CCNT2, CDC45, CEBPB, CEBPZ, CHD2, CIC, CLIC1, CLOCK, COMT, CREB1, CREM, CRKL, CSNK2B, CTBP2, CTCF, CUX1, DACH1, DBP, DCAF11, DDAH2, DDIT3, DGCR8, DHRS2, DLX2, DLX5, E2F1, E2F2, E2F3, E2F4, E2F6, EBF1, EEF1A1, EGR1, EGR2, EGR3, ELF1, ELF3, ELK1, ELK3, ELK4, EN1, EP300, EPAS1, ERF, ERG, ESR1, ESR2, ESRRA, ETS1, ETS2, ETV4, ETV6, EZH2, FAM78A, FANK1, FBXO31, FIBCD1, FLI1, FOS, FOSB, FOSL1, FOSL2, FOXA1, FOXA2, FOXC1, FOXC2, FOXL2, FOXM1, FOXN1, FOXO1, FOXO3, FOXO4, FOXP3, GABPA, GATA1, GATA2, GATA3, GATA4, GATA6, GFI1, GLI1, GLI2, GLI3, GMPR2, GNAZ, GNB1L, GP1BB, GTF2B, GTF2F1, H2AC11, H2AC12, H2AC4, H2AC7, H2BC11, H2BC5, H3C2, H3C4, H4C2, H4C9, HBP1, HDAC2, HES1, HESX1, HEY1, HHEX, HIF1A, HIF3A, HIRA, HLX, HMGA1, HMGN3, HNF1A, HNF1B, HNF4G, HOXA10, HOXA5, HOXA9, HOXC13, HOXC8, HOXD13, HSF1, HSPA1B, ID1, ID2, ID3, IFI16, IRF1, IRF2, IRF3, IRF4, IRF5, IRF6, IRF7, IRF8, ISL1, JUN, JUNB, JUND, KAT2A, KLF1, KLF10, KLF15, KLF2, KLF4, KLF5, KLF6, KLF9, LEF1, LHX2, MAF, MAFF, MAFK, MAPK1, MAX, MAZ, MEF2A, MEF2C, MEF2D, MEIS1, MEIS2, MITF, MLXIPL, MRPL40, MSC, MSX1, MSX2, MTF1, MXD1, MXI1, MYB, MYBL2, MYC, MYCN, NANOG, NBPF1, NCOA1, NCOA3, NFAT5, NFATC1, NFATC4, NFE2, NFIC, NFIX, NFKB1, NFYA, NFYB, NKRF, NKX2-1, NR1I2, NR1I3, NR2C2, NR2F1, NR2F2, NR3C1, NR3C2, NR4A1, NR4A2, NR5A2, NR6A1, NRF1, NUP214, PAWR, PAX2, PAX5, PAX6, PAX8, PBX1, PBX3, PDE4DIP, PDX1, PGR, PI4KA, PITX1, PITX2, PLEK, PMF1, POLR3A, POU1F1, POU2F1, POU2F2, POU3F2, POU5F1, POU6F1, PPARA, PPARD, PPARG, PPARGC1A, PPIL2, PRAME, PRDM1, PROX1, RAB36, RAD21, RARA, RARB, RARG, RBPJ, REL, RELA, RELB, REST, RFX1, RFX5, RORA, RUNX1, RUNX2, RUNX3, RXRA, SALL1, SDF2L1, SETBP1, SETDB1, SIM2, SIN3A, SIRT6, SIX1, SIX5, SKI, SMAD1, SMAD2, SMAD3, SMAD4, SMAD5, SMARCA4, SMARCB1, SMC3, SNAI2, SOX13, SOX17, SOX2, SOX4, SOX9, SP1, SP100, SP2, SP3, SP4, SPI1, SREBF1, SREBF2, SRF, STAT1, STAT2, STAT3, STAT4, STAT5A, STAT5B, STAT6, SUZ12, TAF1, TAF7, TAL1, TBP, TBX2, TBX3, TBX5, TCF12, TCF3, TCF4, TCF7L1, TCF7L2, TEF, TFAM, TFAP2A, TFAP2C, TFE3, TGIF1, THAP1, THRB, TP53, TRIM28, TSC22D3, TWIST1, USF1, USF2, VDR, XBP1, XRCC4, YBX1, YY1, ZBTB17, ZBTB33, ZBTB7A, ZEB1, ZEB2, ZNF143, ZNF263, ZNF274, ZZZ3
Column: ccr-20-4968_supplementary_table_s3_suppts3.xlsx-MR42D_MDV_vs_veh-Regulon; ccr-20-4968_supplementary_table_s3_suppts3.xlsx-MR42F_MDV_vs_veh-Regulon
Caption: Click here for additional data file

Paper: PMC8416959 (part 2 of 2)
